Source: Rummagene, which extracts columns of genes from supplementary tables. Genes are given as human symbols even where the study used another organism, and not in the table's order.

Genes (329): CYSLTR1 CDC42 GPX1 NKG7 IFI44L ENO1 SERPINB6 PAX5 CCL5 MED1 CD19 SUGCT CMPK2 PBX3 PSMB8 SERPINB1 VCAM1 ICOS KLRD1 FOXP1 FOS HLA-DMB PSME2 CXCL13 GPI CCR7 HLA-DQB1 XCL2 KLF4 ERBB2 KLF3 ITGB7 LMO2 ICAM3 SPHK1 CXCL12 TBX21 TAP1 B2M PLXDC1 PTPN7 TNFSF12 IL2RG CAST S100A13 EGR2 HLA-A ID3 RIGI CBLB CX3CR1 ECSCR CD70 KLRB1 PTPN11 IL9R CTSC GBP5 DOK2 HLA-DRA KRIT1 TAP2 IFITM2 ICAM2 ANGPT2 KLRF1 MX1 MS4A1 HLA-DPA1 JUND IFNG JAK2 ADAM15 JUN COL4A2 APOL6 GNLY TCF7 TYMP SHB SLAMF1 EMCN CD84 HLA-C CCR2 BST2 CSK NT5E JAK1 CSF1 TNFRSF4 CALM3 NR4A2 RBM15 DUSP2 PTPRC IFIT1 CTSB CXCR3 GZMH FCGR3A PTPN22 HLA-DMA NFATC3 CD79A CTSW CALM2 GMDS FGF10 VPREB1 PARP14 PTGS2 LAMP1 ADM2 TOB1 CD69 ROCK2 IL10RA CCN1 IRF7 NFATC4 GBP1 ACTN1 CTNNB1 NR4A3 OAS2 CCL4 HLA-B COL4A1 PLCD3 HLA-DQA1 ITGB2 SESN2 GZMA TNF S1PR1 CCR4 IRF1 CALM1 DUSP1 SELL WNT7B DDX60 ADAM10 RUNX3 HLA-F EOMES SOCS3 CSTB RNF128 IRF9 MARCKSL1 S100A11 SOCS1 XBP1 ISG15 TNFRSF9 VEGFA PTPN4 STAT4 E2F7 TGFBR2 ID2 PGF ZNF683 SRPK2 CTSD FOXO1 DOK1 CD300A ITCH CXCL11 HHEX MZB1 CTSA CD40LG OAS3 IFIT5 IFNGR1 IFIT3 EIF4EBP1 CCR5 METRNL ADGRG1 HLA-DQB2 S100A10 IFI44 ZEB2 IFNAR1 KLRK1 DDX60L IL2RB CXCR4 CD3D HMGB2 IL7R CXCL10 SDC1 STAT2 IL32 JUNB S100A4 IL1B LAMP3 TOP2A CAV1 S100A6 MKI67 ANG EGR3 C3 HLA-DQA2 IFIT2 IFI6 FAS NRP1 FOSB CD247 SERPINB9 APOL1 ZAP70 IL18RAP IL17RA CXCR6 NEIL1 AICDA IRF8 HLA-E IFI35 NAA15 POLD2 HLA-DPB1 NME1 STAT6 ADAM8 GZMK KLRG1 NR4A1 CD28 CCL3 MEF2B POLE3 PRF1 ITGAE TRIM21 GBP4 HLA-DRB5 DGKA GBP2 ITGA5 FGFBP2 APEX1 BATF IFITM1 CST7 CD44 PSMB10 ITGB1 GBP3 TNFRSF1A CD38 IL16 TNFRSF13C IL18 TNFRSF25 CASP8 IZUMO1R PARP12 PAG1 CD3E APOL2 CD2 PSMB9 IFI30 CXCL8 SELPLG RGS13 LEF1 BCL6 TRIM22 TRIM14 MYH9 IFNA1 KLF2 FYN CCL4L2 TNFRSF1B ITGA4 LCK CST3 PARP10 CAPN2 TNFRSF18 ROCK1 CD48 LAG3 STAT5A ITGA1 ISG20 TGFBR1 FASLG OAS1 IFIH1 ITGAM GZMB PLEK CXCL17 STMN1 EPHB3 HOPX SCG2 ITGAL PTPN6 CD3G IL21R HLA-DRB1 CD27 IFITM3 PTPN2 XCL1 PRDM1 IRF4 NFATC1 CXCR5 PTPRCAP STAT1 NFATC2 TAB1 CD24
Column: ADVS-13-e24397-s001.xlsx-Table_S5-Unnamed_1

Paper: PMC13588071
